Paper: PMC6451309 (part 2 of 4)
Source: Rummagene, which extracts columns of genes from supplementary tables. Genes are given as human symbols even where the study used another organism, and not in the table's order.

Column: 12885_2019_5537_MOESM2_ESM.xlsx-H3K4_BL_vs_DLBCL-external_gene_name
Genes (1693): PLEKHD1, C1QTNF1, LDLRAD3, THNSL1, FAM20A, OCA2, APCDD1, SLC12A7, MSRB3, MAL, PLEKHH2, AMER2, SPIN3, PTK7, OBSL1, GNAI1, AK1, PRELID2, SPOCD1, TMEM59L, LTBP4, ZNF462, PDP2, NCS1, INA, CACNA1G, MPP3, GXYLT2, MKNK2, FBXL16, ALPK3, TUBB4A, UBE2QL1, MAPK4, AKR1B15, TTC28, CDK20, TNIP3, ALX3, TYW3, RBMS1, MECOM, SEC11C, MMP14, ANXA6, FOXQ1, RNF152, HS3ST3B1, CRYBA2, MAP3K15, L3MBTL4, GNMT, OSBPL10, CACNG4, TNFSF14, BEX4, VWA7, TENT5A, ZFP57, SUSD3, SLC46A2, LIMD1, PPP1R3C, NINL, KBTBD12, TBXT, IL18, DIRAS1, PROKR1, VWDE, C2CD2, GPR25, DNER, ZDHHC1, LHX2, EPHA8, MDK, IRAK3, ZNF257, CLIC3, SLC9A2, PTGER1, DISC1, C19orf38, TTC22, P2RY11, ECHDC2, SLC49A3, C1orf115, PITX3, RTKN, NSMCE3, DEAF1, TUBB6, HPS1, TTLL6, GLRX, LZTR1, PDE1B, SDC4, EFNA1, ZNF630, CBR1, CYP26C1, C1QTNF4, DGKI, IRGM, CD22, PAPPA, SGMS2, KDM6B, CLMB, GNAL, RAB31, ADAM11, CACNA2D3, GSPT2, CHD5, TNFRSF11B, RHOD, UBE2J1, CLDN11, VPS4B, MB21D2, P2RY13, FGD3, SLC27A6, GBP4, CCDC85A, USP44, IHH, KRTCAP3, ZNF365, IFIT3, RAP1GAP, OVOL3, MTUS2, CCDC152, KIF5A, MYO5C, MATN2, HOXB7, GSG1L, MYL11, VWA1, CASP12, CKM, EPHX4, MAPK1, TMEM181, KIAA1549L, WNT6, FERMT1, BMPER, RTL8A, ANP32B, CEL, FSTL5, ETV5, ZNF221, SIX6, DZIP1, ZNF329, MMP7, IL20RA, NBPF15, GIMAP5, EBF3, NGB, COL1A2, NCALD, KRT18, SEPTIN5, ADCY5, CD151, TIE1, GPR156, PTPN3, CSGALNACT1, COL27A1, KCNK1, CACHD1, ZNF223, HEPACAM2, OLFML2B, CHRNB1, COL9A3, HS3ST4, BMX, GPC2, L3MBTL1, STUM, POGLUT3, FBLN7, CEP97, NCF1, MYO3B, FLT4, IGSF9, MEIS3, CRACDL, CCDC177, ZNF595, NADK, MAMLD1, SLC7A1, CMBL, CIART, MAG, DSG2, DDAH1, NDRG4, CDS1, ETNK2, WNT1, RANBP3L, PKIG, ZNF285, SMC4, VSX2, PLAAT4, DVL1, FGF8, MRGPRX4, TMSB15A, TBC1D8B, LPAR1, CAV1, FUCA2, ZSCAN23, FN3K, EPHX2, GLS2, IGDCC3, DUSP26, SERP2, NHERF2, NATD1, ANKRD24, TNF, HOXC8, DNAJB6, APOC1, ZPBP2, FAM177B, TSC22D3, FIGNL2, TTC38, HOXA7, S1PR5, RACGAP1, PEX5L, CD52, CTXN3, SLC48A1, DYNLT5, RAB38, ABCG1, SPRY3, BNC2, KRTAP16-1, LARGE2, CCNA1, RIN1, IFI44, PTPRM, HS3ST5, AQP5, DEPDC7, DUSP9, RNF39, PCSK5, MIOX, ZC3H12C, MT1M, OXT, PPAN-P2RY11, RMI1, ADGRL1, FECH, ALDOC, ERICH3, VCAN, ZFP30, ACOT4, TNFSF15, NMU, B3GALT2, SPTLC3, SLC7A8, ITGA11, KIRREL1, IFITM2, ZNF418, MOB3B, COL23A1, CRPPA, CADM2, TLCD2, THBS1, LMO1, HAND2, H2BC18, ASMTL, TMEM221, CCDC63, ZNF433, TTLL11, FOXO3, MATCAP1, RUNX3, HORMAD2, DENND3, RNF43, CHI3L2, ARSD, BMAL1, DLK2, ATP12A, VGLL3, GNG4, NOD2, ZAP70, INAVA, CNMD, C2orf72, BTBD19, CA11, TMEM178B, ZFP37, SLAMF1, STAT5A, UBXN2A, ZNF292, CENPM, ANGPTL2, SPSB4, USP22, TRPM4, LAYN, PRKG1, MFAP2, GP5, EPHX3, PTPN7, PCDHA8, ZNF358, PCDHGA6, ITM2C, GADD45G, OSBP2, SPINK9, TFAP2A, HOATZ, IL13RA1, SALL2, HECW2, GP1BB, SCN2B, KCNQ4, GPM6B, GUCY1A2, ZNF334, RAB6B, SMTNL2, CRK, TMEM185B, FLNA, PTGER4, TUB, LINGO1, CCSER1, PAQR8, RAB27B, GALM, APOBEC3G, ECT2L, TERT, SYT1, CA7, GPR150, SLC16A5, CYP1A1, ODAD2, COL2A1, CYSRT1, OGDHL, GNAQ, PIF1, LGALS9, ETV1, PPFIA2, DIO3, SEMA3G, NKAIN2, ADRA2A, CAVIN1, THRB, WASF2, CREB3L1, PAPLN, HPSE2, IKZF4, PDE4B, RASGRP2, H3C6, IFRD1, GGT6, PABPC4, GPNMB, PRRG4, XAF1, TEAD1, ADRB1, LAMB1, BPNT1, RSPH9, GRTP1, QSOX2, ZNF610, AASS, HDAC9, CDH22, CD44, NARS1, PANK1, AFAP1, ATP8B1, RORA, ARFGEF3, ACAP1, CTNNA3, EN1, ELAVL3, THPO, ARHGAP6, SPTBN5, PLPP7, ARHGAP10, RTL6, CLIC6, POU3F3, PDE8B, PKDCC, PLEKHF1, SH3BGRL2, EXPH5, TTPA, ADAM23, FUT4, TLE6, SLC7A3, VAX2, FOXE3, BIN1, F5, SLC26A8, TMT1B, CHST6, SHC4, LGI2, SEMA7A, CST6, FBLN5, TSG101, NIPAL4, PDGFB, XDH, GPR88, BEX2, FCER2, KNDC1, ZNF532, POLR2J3, SV2A, DMRTA1, PLXDC2, IRAG2, ZNF154, KCNN2, MSX1, ARHGAP25, DDO, ARID3C, PVRIG, FAM163A, KCNG1, CTHRC1, USP40, NKAIN3, DMRT3, CEMIP, SERPINB6, EVA1C, PC, ANKRD34B, VAV1, MFSD2B, GJB6, KIAA1671, GPR18, TLR7, ENTREP2, OTP, TSPAN11, KCND1, DND1, GDF7, PTPRZ1, CD300A, CITED1, SIGIRR, RGMA, LILRA4, PRRX2, C2CD4A, LPAR5, GCNT4, SEZ6L, NFATC2, SYN3, SPX, EFCAB12, MYBPH, SRSF10, SPATA9, CSF1, DNAI3, MCMDC2, KITLG, KLHL35, HHIPL1, MT1F, FNDC10, TMEM278, BANP, SLC25A43, S100A6, EMID1, TRIM36, SLC16A4, MAMSTR, KLHL4, NDUFAF4, PBX4, ANKRD60, APOBEC3F, PDLIM4, RAET1E, RHBDL3, RAD21L1, CGNL1, CLIP3, CDHR1, SH2D4A, HECA, CAVIN3, ZFP2, EMILIN3, CALCA, RSPH4A, PCDHGA9, FRMD5, DZIP1L, ACVR1C, SMAP2, SPA17, PARD6G, ADRA1B, PRKCH, PIR, CELF3, CCL25, MX2, TNFRSF8, PCOLCE2, REEP1, GATA2, C5orf47, SPRY2, SLC25A48, CREG2, RFX6, FGF16, PLEK2, DCDC2, HOXD13, NHLRC1, ERVH48-1, SUGP2, WNK2, DLX6, ZNF57, MN1, GOLM1, GGTA1, ARRB1, IGF2BP2, ZNF444, NEGR1, MC4R, TMEM62, DLL1, IRF6, ARAP3, ITM2A, CRIP3, RAI2, DPYSL5, CHRNE, RSPO3, URI1, NEDD4L, KLHL32, ANKRD45, PRSS35, LOX, SYTL1, SAMD4A, CDK18, DBNDD2, PKHD1L1, GDF6, DUSP4, GAS2L1, SPINK2, GRM8, CCDC87, VPS72, SMARCA1, B4GALNT1, CAP2, TPPP3, COL8A2, FZD2, FAM50B, SIPA1L2, PPTC7, PALM3, TOM1L1, UPF2, LRRN1, RAET1G, DAND5, ASB16, CFAP91, BCAN, TBR1, GASK1A, IGFBPL1, LGR5, PPP1R14A, ODAPH, SMIM3, SHISA9, HOXB8, LSM7, ADRB2, SLC39A10, ALKBH8, TMEM150C, ANK3, ISG15, RIMS1, CREB5, HTR2B, NR2E1, MYL3, CACNA1D, FAM43B, TMEM178A, RIPPLY3, CALCRL, PARD3B, SCN9A, ANGPT1, DLGAP4, PNPLA5, NPTX1, PTGER2, IL2RG, TPRN, SSH3, ST8SIA6, NPR1, ELOA2, SH3PXD2A, LAT, POU2AF3, LZTS1, NHLRC3, UCP1, COBL, HNRNPF, GRB14, QNG1, MRAS, TTLL8, TNRC6A, PLK2, ZNF420, BHLHE23, TAGLN3, SRRD, ATP8B3, KCNA6, SH3GL2, SUB1, PTGR1, GSX1, TP53I13, CARMIL2, TMEM200B, PIEZO2, ANKAR, BMP2, MYL9, CTBP2, CD302, PIWIL4, ZNF789, R3HCC1L, TCF7L1, RIPPLY2, SULT1A2, PRDM16, STS, NKX3-1, PLEKHG7, FBXL7, LYPD6, GAB2, BCOR, KDELR3, HES5, ALDH4A1, GLI2, ITGA9, PDGFRA, P2RX1, SYCE2, ZSWIM5, DENND5A, ZC3HAV1L, CILP2, TMBIM1, GRAP2, SPNS3, ALKAL1, SYT2, FOCAD, NAP1L5, DMRT2, TMEM130, POMC, HDAC1, ETNPPL, IL12RB2, HTRA3, TMEM240, NUP160, SLIT2, TMC7, CFAP300, SMPD3, ANKDD1B, TTYH3, COL12A1, ACTN2, SOWAHB, DACT1, LGMN, TENM4, VWA5A, HMX3, GIMAP2, MAP4K5, SERPINE2, HBS1L, KIRREL2, CCDC68, MEGF6, BEX5, ZNF629, CENPVL3, GRIN2C, COMP, CNN3, CDC42BPA, NCAM1, SPTSSB, CHRNB2, MID2, TMPRSS9, NCCRP1, ENTPD3, C3orf38, NCKAP1, SLC6A4, MERTK, KCNB2, NCAM2, CLSTN2, CADPS, CCDC141, TTC27, HMCN1, CD8A, DTX3, KCNJ11, VAMP5, CRIP2, GALNT18, SGIP1, ANKS1B, FBLIM1, DOK1, TSPAN2, FOXRED2, MCTP1, TMEM244, TMEM98, RNF220, CHST1, CASP4, BAHCC1, B3GNT5, RRAD, NXPH4, RGS4, ZNF32, MCF2L, METTL24, RAX, ZNF709, RAG2, BCL2L10, DRICH1, MAGI1, VNN1, TBC1D30, CYP2R1, SEC24A, IFTAP, SDC2, MAP6, PPP2R1B, LRRC24, PSMG4, METTL27, FMN1, BEST3, SLC16A11, ARMCX4, PLEKHA5, DACH1, SLC35F1, ARMC5, SOX9, ABLIM3, VPS37B, SHISAL2B, CCDC89, C11orf91, SLC35D2, AMOTL2, NAIF1, LRP1B, IGSF3, BACE1, KCNH4, PGCKA1, ATP13A1, JAM3, SHISA3, ZPBP, REXO4, SYPL2, LIN28B, KIF5C, PCDH1, ADAT3, RIMS4, CALB2, TEKT2, CLSTN1, C6orf132, SLC16A1, RUMY1, ALDH1L2, SRC, CHRND, EPHA6, TLX2, EOMES, NINJ2, UBASH3B, LIPG, FNDC4, FIBCD1, PMAIP1, B4GALNT4, HNRNPLL, EPSTI1, GADL1, BICC1, FLNC, FAM90A1, C6orf141, PCDHGA2, LHX9, CAPN12, FAM181B, IL2RB, OSM, LRFN5, ERICH5, CCDC73, SCUBE3, PCDHGB3, DNAH11, SLC5A5, ADGRG6, TEX19, NOTO, ADCY1, FRZB, CA8, NKAPL, GPR183, ASCL4, CELSR1, ACHE, TMEM158, HS3ST3A1, SCARB1, POU3F2, ESAM, GM2A, DEPP1, RCN1, NLGN3, IL2, NOTUM, PLD4, CERS6, CDO1, TAL1, CYS1, VEGFC, GPRC5A, RWDD1, EMILIN2, NAPSA, CSPG5, DCHS1, ALYREF, C1QTNF5, ANXA3, KCNJ8, PSD2, NPAS1, PPM1M, ADORA2B, IMPACT, GALNT17, DLEC1, TRPC3, GLUL, SLC6A17, EDN1, PRDM5, HACD4, MYRIP, OLIG3, TGFA, ENO1, DGKG, SLURP1, LAMC3, LRAT, LRRC4, NCAPD3, MT1B, RGS7, RASGRP4, GSTM3, STX1B, RFX8, SH3BP2, SNPH, ZKSCAN7, EHHADH, CAMK2N2, DDX3Y, NRP2, LAMP3, DOK4, GJA3, ZNF300, HPN, ANKRD53, CH25H, HSPA12A, TCEAL9, CNTNAP4, ADAMTS3, GAD2, FBLL1, ANGPTL4, SMC1B, DPY19L2, DHH, SLC1A1, INSL6, VWC2, HLF, PM20D1, THAP10, SERPINH1, TTC39A, QPCT, PNOC, F3, FXYD3, DOK3, PPP2R3A, CSMD3, FBXW12, SCARA3, VXN, TMEM74B, PSD4, SLC38A3, RLN2, SOX12, NIM1K, IGDCC4, LIPC, LPAR4, TBX21, NCF2, PCDHB13, ARHGEF28, KL, PEAK3, MMP25, SERPINA11, TNFRSF10C, EYA1, PROK2, FPR2, GPR62, DIRAS2, RRP7A, RHOBTB1, DDTL, MGP, C3AR1, EVI2B, MET, CLEC11A, SOX13, PILRA, OSR1, PTPRE, ZNF284, TSPAN12, FAXC, KIAA1614, MYF6, ARMH1, ZNF205, ANKRD18B, PSD3, MRAP2, FUT7, ZNF234, CALHM1, HES3, FNDC5, TNFRSF11A, NID1, GSC, NPTXR, ZNF540, TCEAL3, DHRS3, NUDT10, APOL6, ARHGEF11, EDA2R, GBP1, GPR82, ST3GAL6, NACC2, F13A1, WBP2, NOD1, SYT5, RAB11FIP4, FBXW4, EFHC2, GPR37, CALCR, ISM1, ELMOD1, UCN, TLL1, ZNF502, P2RY2, XKRX, NT5E, HOXD10, WDFY3, GPR15LG, ASAP1, CDRT4, ZNF853, SEMA3D, IGFBP2, UST, C1QL3, SETD7, DGKZ, SLC35G2, CCDC160, TOGARAM2, CCR6, ENTREP1, LANCL3, APOBEC3B, PSTPIP2, ITGB5, SLC68A1, MINAR1, FBP1, ZNF518B, SLC60A1, SV2B, CASZ1, ATOH1, NLRP11, DUSP23, ARMCX2, UTRN, DSCAML1, SCX, PRR5, ADAMTS8, KCNH6, GRAMD2A, FES, PHETA2, ZNF232, HELZ2, MATN3, FXYD6-FXYD2, BCL11B, RAB17, GALNT6, TRO, PPP1R1B, ST6GALNAC2, DCHS2, CCDC120, STX11, PITPNM3, SCN5A, RHCG, RBPMS2, ZAR1, TREML2, FTCDNL1, PRR15L, GPC5, KLHL34, CD99, CDC42EP4, BTC, NFKB2, KCNS1, SFRP2, ACTL8, NOVA2, SLC7A2, JAK3, RELN, PTGER3, MYBPC2, PLA2G4A, LARP6, CDKL2, GPR162, COMMD7, MMP28, GUCY1A1, STAT4, TBC1D10C, HERC5, RNF175, SLAMF7, CFAP221, MITF, SLC25A13, FARP1, SP9, MCOLN3, PRSS12, RPP25, ME3, DLG3, CHST3, PLCL1, CXCL2, SMIM45, TPM1, PODN, TPBG, SLC43A1, LDB3, KCNC1, ZNF124, RAB20, ZNF415, BCAT1, LURAP1L, GAPT, NACAD, REC8, HOXA5, IFI30, TMOD1, GNG2, LAG3, PTPN21, AQP11, CDC42BPB, DRD1, CTXND1, FARP2, OR2AK2, EPHA10, NNAT, DLX3, SCN3B, LYPD1, SAXO3, ANK1, SLC22A16, ELOVL4, NEXMIF, MARK1, GREM2, UNC13D, FERMT2, SHANK3, SLFN12, ADAMTSL4, RTN1, KLF8, DDX11, HNF4G, FOXA3, HAPLN4, KCNK13, KCNK12, AVPR2, PRXL2C, LRP2, HSF4, THSD7B, HSF5, EID3, SLFN13, RNF130, TMEM235, STMN3, UACA, INPP4B, SHISA7, GAREM2, DYSF, THTPA, NRGN, TMEM191B, ELMO1, PRKG2, H3C13, KREMEN1, C9, KIF26B, RBP7, ADARB2, BLVRA, KCNT2, ZNF773, SLC6A20, CNGB3, ATP4B, NPFFR1, CGB7, RGS6, TRPM6, SLC38A11, CCDC183, ADAMTS2, GLT1D1, DNAAF11, DHFR, EBF4, FAIM2, ME1, CHSY3, PLPP4, HSPB1, CKMT2, MCPH1, PLSCR4, PROM1, ACOT12, LTK, GSC2, TOR4A, LST1, ST6GALNAC6, ANTXR1, ABCC8, NPB, ARGLU1, DMRT1, FHOD3, MOGAT1, GPR132, H4C6, SPATS1, MMP24, DERL3, COL6A1, PHLDB1, ATP8A2, MAFA, ALDH18A1, CHRD, SNAI2, SFRP5, BCAM, RAB33A, NXPH3, FOXP2, ZNF318, PLEKHG3, TRIM59, S1PR3, HMSD, WIPF1, GAL3ST3, WNK4, SYNE4, FKBP9, RAI14, FMNL2, FCHO1, SLC9C2, NID2, GIMAP1, GSTM1, PDZD9, GLB1L2, ADAMTSL2, C7orf57, SIM1, SEMA5B, CASP1, ZNF875, PLPPR2, HTRA4, IL17C, AKR7A3, AOX1, MRPL34, S1PR2, SPEF2, RNLS, BCLAF1, KCTD8, GRIN3B, FAM9B, NEURL3, CDH23, LIMCH1, SMIM5, SHANK2, BAIAP2L1, CACNA1S, IL15, THSD1, SLC16A2, FAT4, PCSK1N, NLGN1, EVPL, MYO5B, LCA5, JPH2, IP6K2, ZNF492, CD3E, CYP27C1, DMTN, WNT9A, RNASET2, NCOR2, ID1, COL11A2, EFNB3, CDH2, FSBP, TCEAL1, GEM, RTL8C, GLB1L3, HS3ST1, NTS, ARSG, PRRX1, MDFI, HAP1, PALM2AKAP2, TBX1, PCDH17, IL22RA1, ENPP7, FBXO47, PDZD4, BCKDK, TGIF1, RARRES2, RNF157, FOXH1, SLC45A1, MTSS2, CYB561, ZNF174, SLC1A3, COLGALT2, HMX2, CYP26B1, ANGPT2, SERPINE1, TSPAN14, PHF19, RPS11, FOXE1, KIF7, ARHGEF25, STAC2, SELENOV, LRRC75B, CHGA, ST3GAL4, POMGNT2, CASR, MUC20, LY9, DLGAP1, NKAIN1, ZNF233, IFI44L, GALR3, OCLN, KCND2, ZNF74, ADAP1, CDH4, SYNC, SLA2, ARNT2, ASTN2, SH2D3C, POLE, TEAD4, HCN1, HTATIP2, GRB10, GAP43, NKX3-2, ZNF697, CYP2W1, CBFA2T3, TOX3, TEN1, MACF1, SLC10A4, TUBB3, KLRC3, AVPI1, LVRN, EPHA7, TSHZ2, ZNF680, PHLPP1, PCDHGB7, HBM, SLC24A3, DLX5, CCDC149, LRRC53, CCDC178, RGS9, PTPRQ, LPAR3, CDR2L, ZNF689, SLCO4C1, FIGLA, ZNF391, PTPRK, IQSEC2, LRRN3, EPHB3, C9orf50, PLEKHG6, SQOR, NOG, WIF1, NKX2-3, CGREF1, NT5C1A, ZNF880, KANK2, GNG13, TTC24, ISYNA1, GRIN2B, RCN3, ATN1, FOXI3, ZBTB16, PCDHB7, ATP6V0A1, TMEM92, FSTL1, CLXN, VPREB1, IGFBP3, TRIM61, CRHR1, CDC14B, SPAG4, LAIR1, NUAK1, CDC42EP1, RBM20, SPP1, GPHN, C12orf42, RELB, SPATA18, CCNI2, CADPS2, AK5, EFNA2, TANC1, CPXM1, IL13, STON2, SAMD5, NLRP3, MFAP4, CHST9, EVC, TCEA3, PRRT4, AIF1L, QRSL1, AHSG, THNSL2, HOXB9, SHISA8, TWIST1, ZNF311, GNG8, MCC, ZNF197, HTR6, TAMALIN, SLC35D3, INHBB, TRAM1L1, SYTL3, CD14, AHNAK2, CLEC14A, CNPY1, LZTS3, GPX3, ARX, BEGAIN, HAAO, SGSM3, C1QTNF2, PLCE1, CHN1, C3orf62, SPATA6L, GPR135, LAMB2, CTNND2, NECAB2, RTP4, SLC22A17, C20orf96, CPNE7, ITGB1, FAM131B, GJB3, SELPLG, C2CD4D, SLC4A4, ANKUB1, WIPF3, PCDHGB5, NPAS3, BAZ2A, CTTNBP2, GMPR, ADGRD2, RAB3C, ADD2, FGF18, TMCC3, TAS1R3, ANGPTL6, ZNF620, HOXB5, BOC, COL6A2, SCN3A, SNRNP25, SRGN, ADGRG1, PLA2G7, NRG2, GPHRA, TOP1MT, H2BC21, TGM6, KCNQ3, CASP10, TMEFF2, DIPK1B, FHDC1, CACNA2D2, PPP1R3G, FGFR1, TP73, CNTFR, GRID2, NTF3, DTNA, DOCK6, UBALD2, GSX2, NRCAM, TFPI2, EVC2, PERP, ELL3, RCSD1, ANKRD63, PCDHB12, FGF22, PFKFB4, FRAS1, DRC5, CXCL3, PLCB2, ARHGAP32, FGF5, PLEKHA4, CFAP69, NIBAN1, SDK2, PRR18, SOAT2, CYP2J2, FAM110A, C2CD4B, PPP2R5D, LEFTY2, LCK, DDX39A

Column: 12885_2019_5537_MOESM2_ESM.xlsx-H3K4_BL_vs_DLBCLpos-X; 12885_2019_5537_MOESM2_ESM.xlsx-H3K4_BL_vs_DLBCLpos-ensembl_gene_id
Genes (1041): EMILIN2, KCNH4, PCDHGA11, FBXW12, KCNMA1, PCDHGA1, ITGA9, SV2B, USP40, HELZ2, HS3ST3B1, DNAAF11, SLCO4C1, LAIR1, TBR1, RHBDL3, DZIP1, GALNT6, SHANK3, ANKAR, SPINK2, PPTC7, ADRB1, MAGI1, NAP1L5, PMAIP1, GAREM2, GNAL, GJA3, SIPA1L2, MID2, FHOD3, GGT6, NUAK1, ALDH1L2, HACD4, SLC25A13, RGMB, GADD45G, NPTX1, GPR162, FGF22, ASMTL, RTL8C, LINGO1, SEMA5B, SEC11C, GXYLT2, ITGA2, ADCY5, PDZD4, KCNMB3, ZNF257, SLC35D3, RAB20, C2orf72, GRM8, SKAP1, FBXL16, KCNH6, APOC1, ARHGEF28, EPHX4, RARA, KLHL32, TMEFF2, IL20RA, DTX3, IGSF9, LGMN, DISC1, ZNF850, SEC24A, IL11, TMEM158, CYP2J2, IL15, PLCL1, KRTCAP3, GALM, SCX, ADRA2A, GLUL, CFAP91, CNTN1, PKDCC, GRB14, CENPM, TCEA3, ADGRL1, TNFSF14, L3MBTL1, ARNT2, CSMD3, DMRTA1, EFNA1, CYP26B1, ANKRD34B, PKD1, KIF5C, FSTL1, CDS1, NMU, ANKS1B, CASP1, NPBWR2, TFPI2, RSPH9, ACTL8, MITF, GIMAP2, FGF5, PTGR1, ZNF853, NACC2, OR2AK2, RGS9, EID3, GMPR, IRF6, ZC3H12C, ZNF174, HSPB1, H3C13, ANGPTL2, PHF24, SHISA3, POU2AF3, HERC5, MATN2, SMPDL3A, PNOC, SLC60A1, CDH2, NGB, RASGRP4, ATP13A1, PEAK3, FLT4, IL3RA, SLC7A3, EPHB3, CYB561, ZNF233, TTC39A, ATP8B3, TRPC3, PHETA2, ZNF311, MMP25, PIR, DEAF1, METTL24, NIBAN1, DACT1, ARHGEF25, FOXI3, RGS7, MAMSTR, FOXP2, KLHL34, ZKSCAN7, RUMY2, MERTK, GAB2, ACOT4, TMEM92, BOC, MET, DOK1, PPP2R1A, MKRN2OS, PRKG2, EFNA2, ALYREF, SCUBE3, SYT5, CHI3L2, TM9SF3, PDGFB, BEGAIN, MIX23, UCN, LRFN5, SLC6A4, WNT1, BCL11B, PTPRE, ZNF74, HOXB5, CACNA1D, MMP24, P2RY2, ANK1, ASAP1, RBM20, ZAP70, GP1BB, AVPI1, NCALD, NOTUM, ELMO1, HMX2, KCNQ2, TRIM61, RPL13A, KCNK13, RBPMS2, NKX3-1, CCDC177, ADGRD2, INTS12, RBMS1, SERPINB6, WNK4, PRRX2, BEX4, MKNK2, FRZB, SEC14L1, PTPRQ, REEP1, TTC22, EXOC1L, CLIC3, LIMD1, GBP4, LRRD1, HAAO, PM20D1, FES, TMBIM1, FBLN7, ANKRD53, NEDD4L, GPR150, SPP1, SOAT2, LEMD1, ADAM23, KDELR3, ADAMTS14, SCN3B, FAM177B, JAK3, GPR15LG, SLIT1, FGF18, NT5E, POU5F1, HTR3A, FERMT2, CDHR1, CRACDL, ZFP30, TMEM181, NOVA2, FMNL2, DGKG, BAIAP2L1, TTC24, MYO5C, TUBB4A, NLRP11, CCDC92B, FLNC, KLRC3, SLC22A17, OCA2, TOP1MT, FOCAD, C12orf42, DCHS2, RRAD, INHBB, LZTS1, ELMOD1, SERPINF1, SPNS3, FAM9B, PPP1R1B, HS3ST5, PDGFRA, MSRB3, PPP1R3G, CLDN11, TNFSF15, ZNF284, KIAA1671, EDA2R, ZNF433, ANKRD45, POGLUT3, JPH2, ARMCX2, VWA1, BCLAF1, SDC2, ELOVL4, SQOR, HAP1, BEX2, PNMA8C, SNPH, ADGRE5, SLFN12, TSPAN12, CFAP69, GNG8, RNASET2, RAP1GAP2, SCN5A, EBF4, SPATA6, RSPO3, INSL6, ZNF197, FGF16, HMGN4, OCLN, PLA2G7, IGSF3, GATA2, MAP3K15, LAT, GPHRA, FAAH, DLG3, KCNK12, MRPL34, C6orf132, CIART, CCDC120, MYBPC2, TFAP2A, DIPK1B, C3orf62, LARGE2, ZNF221, MAB21L3, FOXH1, VAT1L, DNAAF9, PTPN7, GSC, TPD52, DGKZ, SHC4, DVL1, IGF2BP2, TPRN, CAV1, PCDHGA9, ICAM1, AK1, TLCD2, HBS1L, ZNF234, SLA2, MOB3B, CD302, IQSEC2, CSGALNACT1, VPS4B, H4C6, CHRND, C9, HTATIP2, KCTD19, CADM1, PRSS35, SCT, PRXL2C, MTSS2, HOXC8, HTR6, HLF, ZNF462, SHISA7, NCKAP1, CEMIP, CGREF1, MN1, MAP6, RAB6B, LCA5, C1QTNF4, FUT4, RELB, LPAR1, ITM2C, CA8, GALR3, FAM171B, TMEM178B, SNAI2, DUSP9, PTPRK, VPS72, ARHGEF11, ANK3, BCL2L10, ALDOC, SAMD11, ECHDC2, CD52, MYL9, MYL3, IGDCC3, TUB, CMBL, FGGY, THAP10, EMID1, DSG2, TCF7L1, CCNI2, ZNF365, WIPF1, FOXO3, PFKFB4, ATP8B1, CILP2, PHLPP1, SLC10A4, MT1F, ZNF358, SLC2A3, GP5, CLSTN2, BAIAP3, RIMS4, STUM, ZNF610, WIF1, ANKRD18B, MEIS3, CEL, CNTFR, CHN1, REC8, ARHGAP32, ALKAL2, STAC2, CALCRL, KLF8, PRRT4, MYO5B, WNK2, SUB1, FNDC10, KCNB2, TMEM278, SYNC, DDX11, PCDH1, CHGA, FRAS1, S1PR5, TMEM178A, GPRC5A, PNMA8B, SALL2, CRIP2, ARSG, RTN1, PC, ATP2C1, BACE1, PTK2, EDN1, DMTN, SCN9A, HMG20B, ANGPT1, NUDT10, MRGPRX4, VPS37B, LCN10, DCLRE1A, ANKRD63, TTLL8, HOXA5, OGDHL, PPAN-P2RY11, GNG4, AK5, NPB, PCDHGB7, USP22, SERPINH1, KCTD8, IFRD1, ZPBP, FGF7, RHOBTB1, SLC45A1, ABLIM3, NIPAL1, RUNDC3B, SELENOV, THNSL1, SLC22A16, NLRP3, CRHR1, IL13RA1, THPO, FBXO47, IKBKG, TLE6, MFSD2B, MCOLN3, SIGIRR, AKR7A3, ACVR1C, VPREB1, CHST6, SDC4, RAG2, NEURL3, GALNT17, LOC441239, OSM, MDFI, CYP1A1, C2CD4A, FAXC, NFATC2, ARMCX4, FUCA2, WFDC2, RORA, ETV5, FYB1, KL, C1QTNF1, HNRNPLL, GRIN2C, PLEKHA4, NKX1-2, LRP1B, TBX21, ETNK2, AFAP1L1, BHLHA15, ESAM, TAMALIN, NXPH3, TBC1D8B, TMEM130, LGALS3BP, MTA2, FAM131B, SPOCD1, KIRREL2, CACNA2D2, METTL27, VCPKMT, COL27A1, RGS18, IRAK3, NLRP7, FIBCD1, XAF1, FAM110A, FCHSD2, EPHA10, RHOD, SLC9C2, H2BC26, PIWIL4, NKAIN3, H3C6, THBS1, CALCA, GPR62, ZNF329, FCRL3, GJB3, NRG2, GSX2, CH25H, SLC1A1, ENTPD3, MIOX, SGMS2, MCMDC2, SRSF10, BCOR, SH3BP2, MAP4K5, SLC5A5, NCAM1, C1QTNF2, COLGALT2, ADARB2, KCND1, ADAMTS8, VAV1, MUC20, APCDD1, HESX1, INAVA, HES3, GLRX, ZNF57, HOXB9, CDC42EP4, CCDC63, ADAM11, CASP4, C1orf115, KANK2, NIM1K, LILRA4, ARRB1, NT5C1A, EXPH5, GDF7, TCEAL3, CADPS, CCDC87, RNF220, SLAMF1, NCF1, SPATA18, KCNC1, TEAD1, CBR1, SYN3, GPR88, DBNDD2, KCNK1, CDH22, DDO, ZNF540, ANXA3, TRIOBP, KIAA1549L, NRCAM, TIE1, UNC5A, TMEM221, RAB3C, FAM50B, CLMB, POMC, IGF1, ATN1, NID1, BCAM, LHX9, CD14, RIMS1, RCN3, TSHZ2, IL13, CAPN12, PGF, ZBTB16, TMEM235, HOATZ, QNG1, QPCT, CD200, KIF7, ELL3, TGFA, IL10, KIRREL1, DMRT1, PLEK2, GPC2, UBE2J1, CDK20, ITGA11, RXFP4, RLN2, CBLN1, PHLDB1, GRAP2, POU3F2, ARL10, MB21D2, COL9A3, SV2A, IMPACT, KCNQ4, PDZD9, ZNF629, JAM3, ARMC5, CPNE7, LRRC24, NOG, PDE1B, FAM169A, PHF21B, TRIM59, C1QL3, PSTPIP2, NAPSA, ZNF789, TEKT2, PTK7, PLCB2, SLC31A1, KIF26B, PNMA8A, TOM1L1, GIMAP8, CDC42BPB, ARHGAP10, BEST3, GPR25, CLIP3, SLC35G2, AVPR2, CD1C, UNC5B, RUMY1, CLEC11A, EFHC2, IFITM2, UTRN, MEGF6, LAMP3, ZPBP2, TMCC3, MSX1, NOD2, TTC28, FNDC5, NCS1, SSH3, COL11A2, STX1B, SPTSSB, TAS1R3, TEX19, ITM2A, SLC38A3, SEMA3G, PLPP7, MOB3A, SMTNL2, IL6, FSCN1, HPN, EHHADH, HCRTR1, MYO3B, LIPC, SEMA3D, MACF1, SMIM18, ZNF292, THSD1, SPRY2, GAPT, NKAPL, MAMLD1, COX19, RNF157, ETNPPL, VCAN, PTPN22, OVOL1, FHDC1, POF1B, PLEKHD1, VAMP5, MMP28, EFNB3, SMIM24, DIO3, HAPLN4, CAMK1, HES5, GGTA1, SPTLC3, VWA5A, RIN1, GAD2, ZNF630, BLVRA, FAM181B, CYS1, IL22RA1, ARAP3, SLC16A11, GRAMD2A, VANGL2, AFAP1, TOR4A, ZSWIM5, C1QTNF5, CFAP300, SLC35D2, CDC14B, LHFPL1, ARHGEF39, MTUS2, CHD5, CRPPA, SMIM45, WASF2, STMN3, TMEM74B, AMER2, LRRC75B, DNER, KCNS1, GM2A, PILRA, ARFGEF3, UBXN2A, AIFM3, NUBP1, HSF4, EPHX3, SCARB1, FNDC4, GPR183, RUNX3, CNTNAP4, COL1A2, CHRD, BTBD19, GAS2L1, MYF6, ZNF300, CD3E, MDK, PRR18, FAT4, AMOTL2, SAMD3, NTS, BTC, CHSY3, RGS11, OLFML2B, FCRLB, VAMP2, DIRAS1, PERP, DENND3, LST1, CDC42EP1, GRIN3B, FNBP1, GLI2, SPTBN5, SELPLG, SLC1A3, ZNF518B, PSD4, MRPS18C, HNRNPH1, BATF2, GSX1, TNFRSF8, GALNT18, NSMCE3, TNFRSF11A, DZIP1L, ZC3HAV1L, ALDH4A1, SPATC1L, BMP2, RAP1GAP, PTPN21, ANTXR1, PDCD1LG2, SMIM10, IL17C, TMEM240, PRCD, DAND5, GPR82, HS3ST1, NECAB2, TENM4, OSBP2, ACKR3, SCN3A, CACNA1G, TTLL6, KRT18, SLC16A5, TBC1D30, MESP2, CNMD, SHC3, KCNQ1, CPXM1, LDB3, PDE8B, RNF152, CELSR1, CSF1, ADCY1, CDK11B, ZNF32, PLXND1, TYW3, KCNJ8, LGALS9, PDP2, RAB31, DRC5, UST, FBP1, PLK2, GLB1L2, GRTP1, ERICH5, EFCAB12, TMEM192, CITED1, CPLX1, HORMAD2, SOWAHA, NHERF2, SHANK2, FLNA, PLPP4, IL2RG, FUT7, NINJ2, CACNG4, IZUMO1, ISYNA1, ADAMTSL2, MARK1, NPTXR, ASPNAT, AIF1L, SERPINE2, S100A6, CDK18, NPAS1, SYCE2, IGDCC4, RAB11FIP4, PAPLN, SERPINB9, DCHS1, CASS4, MYMX, ZNF205, DLEC1, NPR1, CACNA1S, AOX1, STS, MFAP2, ERRFI1, SDK2, BIN1, CELF3, ZNF771, RTKN, FCER2, ZDHHC1, CYP2W1, SLC39A10, SYNE4, GPM6B, RTL8A, TEAD4, TMEM244, CDR2L, ATP12A, SPRY3, TSC22D3, TTPA, PTGER3, FECH, MPP7, SAXO3, HDAC1, ADAP1, STAT4, GEM, CD44, KCNG1, GNMT, NKAIN2, KDM6B, DRD1, APOL6, RAET1G, SEZ6L, FGF8, EFNB2, HSPA12A, SRRD, TMEM98, NACAD, CASZ1, C9orf50, IFI30, NLRP14, FMN1, CHST1, CHRNB1, ADORA2B, COL26A1, GUCY1A2, TLX2, RPL22, CDKL2, CCDC85A, DNAJB6, ACADVL, CD300A, LRP6, SEPTIN5, IFIT3, SPATA6L, B3GNT5, PNPLA1, CDO1, ERVH48-1, DLL1, PROKR1, KREMEN1, SH3PXD2A, CCNA1, RAB33A, RTL6, TANC1, LDLRAD3, FAIM2, TCEAL1, GPAT3, NUP160, ADD2, ST6GALNAC6

Column: 12885_2019_5537_MOESM2_ESM.xlsx-H3K4_BL_vs_DLBCLpos-external_gene_name
Genes (1044): SPTLC3, ENTPD3, SLC1A1, GMPR, RUMY2, MYL9, ZKSCAN7, KREMEN1, NCALD, SLC35D2, DMRT1, RAET1G, NID1, TPRN, ECHDC2, ANKRD34B, TMEM92, BIN1, RNF152, RGMB, NRCAM, GRAMD2A, PPP1R3G, RLN2, INHBB, ZNF234, IKBKG, ANK3, PIR, VWA5A, LPAR1, IGSF9, EPHX3, SLC39A10, TSHZ2, SLC5A5, IL15, ATP8B3, ARHGEF11, TCF7L1, CALCRL, H3C6, SLC16A11, ICAM1, UST, DUSP9, HMGN4, NRG2, GBP4, NLRP3, KCNQ1, GPHRA, SLIT1, FGF8, KCNK1, FUCA2, SLC9C2, CAPN12, RARA, CD3E, TMEM221, LGMN, FNDC4, ARSG, CYP26B1, ALDH1L2, MYL3, SCN3B, CCNA1, LAT, IL3RA, LGALS9, MYO5C, SEMA3D, IFITM2, EDN1, MYF6, GRIN3B, FGF16, KRTCAP3, ZNF74, ACADVL, FMNL2, RTL6, AK1, GNAL, AMER2, NAP1L5, RNF157, ZNF629, TMEM278, KCNG1, KIRREL2, CNTNAP4, KCNS1, FAM9B, CITED1, RAB33A, ANKRD45, PNMA8B, ATP2C1, MAP3K15, AVPI1, CLDN11, CASZ1, TEKT2, FLNC, RPL13A, XAF1, MRPS18C, MSRB3, IFI30, CD200, TNRC6A, LRRD1, TCEA3, GRM8, ARRB1, TFPI2, SCN5A, KCNQ2, NOG, ISYNA1, SHC3, TCEAL1, RUMY1, UBXN2A, FAM169A, RTL8A, PLXND1, MACF1, ARAP3, DZIP1L, CDK18, CDKL2, POU2AF3, GALM, FGF7, SDC2, SNAI2, CCNI2, CDS1, EXPH5, PDGFB, RSPH9, IFRD1, POF1B, KIF26B, SCARB1, CLSTN2, C12orf42, UBE2J1, NLRP7, HOXB9, IQSEC2, HSPA12A, TRPC3, AOX1, ZC3HAV1L, SYCE2, ZDHHC1, LINGO1, TRIOBP, PLCB2, DRC5, VPS37B, KRT18, FGF22, TMEM130, CHRND, ZNF518B, KCNMB3, CHI3L2, PTPN7, GALNT17, KIAA1549L, LDB3, POLR2J3, SLC16A5, PLEKHG7, SRRD, SV2B, ASAP1, PTPRQ, THPO, PILRA, RBM20, CCDC87, POU5F1, ETNPPL, INTS12, IL6, SLC60A1, ANKS1B, PLA2G7, ADAM11, OSBP2, PLCL1, LARGE2, ZNF174, MKNK2, H2BC26, PRRX2, SGMS2, KCND1, VANGL2, ANKRD53, TBR1, ANKAR, ZNF57, ELMO1, GPM6B, RASGRP4, COL11A2, TAMALIN, ARHGEF25, MMP25, OR2AK2, PTPN22, FCER2, NPBWR2, CDC42EP1, IGF2BP2, DOK1, IL10, CFAP300, MESP2, LRRC75B, TIE1, QNG1, ITGA9, SYN3, SERPINH1, GUCY1A2, OSM, FNDC5, WIPF1, HERC5, LIMD1, PCDH1, TANC1, CASP1, MYBPC2, SPTBN5, STS, FSCN1, DDX3Y, MYO3B, REC8, SHANK3, NPB, CADM1, ANGPTL2, GALR3, ELOVL4, NCAM1, MAB21L3, ALDOC, CENPM, APOL6, SDK2, FNBP1, TYW3, ZNF771, NACAD, TNFRSF8, WNT1, KCNQ4, VCPKMT, FCHSD2, CD302, PHF21B, RHOBTB1, CFAP91, ELL3, SAXO3, GLUL, TLR9, SHISA3, NPTX1, GLB1L2, PPTC7, ANGPT1, HES3, RBPMS2, SLAMF1, ZNF292, DNER, SDC4, BCLAF1, MAP4K5, HOATZ, ETV5, INAVA, RTL8C, C1orf115, C1QTNF1, ZNF789, TPD52, MKRN2OS, RAB3C, DRICH1, IL11, GNG8, PM20D1, ATN1, CD44, WFDC2, GPR88, ZPBP, ANXA3, BCL11B, FAM131B, FAM50B, SCUBE3, KIRREL1, PPAN-P2RY11, CAV1, EFNB2, GGTA1, TTLL8, GLRX, S100A6, HACD4, KIF5C, FBXO47, GNMT, HTR3A, ARFGEF3, ARMCX4, LCA5, ADAP1, TBC1D30, SRSF10, SLC31A1, PDCD1LG2, IL13RA1, B3GNT5, PLEK2, CD52, MTSS2, DDX11, OCA2, GJB3, ATP13A1, SERPINB9, GDF7, TTPA, PGF, PCDHGB7, FYB1, CDR2L, TMEM158, BHLHA15, HLF, GXYLT2, CCDC177, THAP10, CACNA2D2, PSTPIP2, DMRTA1, NXPH3, ERVH48-1, PDE8B, SLC35G2, DLEC1, HSF4, BEX2, SMIM24, ATP12A, TMEM178A, PCDHGA11, ADGRL1, AFAP1, C2CD4A, ASMTL, ZFP30, ZNF358, GP1BB, CSF1, NFATC2, CGREF1, ARHGAP10, TMEM181, CADPS, ARL10, DBNDD2, C3orf62, CACNA1D, GGT6, MSX1, PRXL2C, ACE, TMEM235, TTLL6, SUB1, HMG20B, MAMLD1, KDELR3, LRFN5, AVPR2, DNAAF9, POU3F2, THBS1, PDZD9, FRAS1, ZNF630, ITM2A, SYNE4, GLI2, CSMD3, PAPLN, TMEM98, HNRNPH1, GPR162, ADRB1, RHBDL3, HSPB1, AMOTL2, HTR6, ADCY1, NKAIN3, QPCT, IFIT3, HS3ST5, RIMS4, ZNF610, FAM181B, VAT1L, C1QL3, APOC1, CRHR1, SQOR, ADORA2B, ADCY5, EMILIN2, NUP160, BEX4, GNG4, CLMB, C1QTNF5, SPTSSB, ADD2, PHLDB1, CELF3, FGF18, PRSS35, PRCD, SLC22A17, COLGALT2, TLCD2, IL13, EFNA1, UCN, KIAA1671, EHHADH, ADAM23, FAM177B, FHOD3, ATP8B1, KDM6B, MFSD2B, NAPSA, LAMP3, C1QTNF2, PKDCC, BATF2, ACKR3, TOM1L1, CDC14B, MAP6, SLC38A3, MUC20, FES, MN1, SMIM45, GRIN2C, ZNF329, NKAPL, BMP2, FOXH1, SIGIRR, NPAS1, THTPA, COL26A1, SEC11C, HTATIP2, HES5, ARHGAP32, RSPO3, INSL6, MTUS2, TRIM59, FHDC1, RTKN, CLIP3, NKX1-2, NSMCE3, SPATA9, NOD2, CPLX1, SEC24A, CACNG4, MOB3B, RELB, RAB20, MIOX, KCNB2, DSG2, CBLN1, ZNF853, TUBB4A, CHD5, GPR25, MARK1, TTC22, MMP24, NMU, LRRC24, FAM171B, L3MBTL1, HESX1, ZNF221, ERRFI1, GPR82, CD14, HS3ST1, GADD45G, CACNA1S, ZNF284, MRPL34, DCHS2, PFKFB4, PPP2R1A, ZNF540, GSX1, IMPACT, BTBD19, S1PR3, TGFA, TNFRSF11A, EID3, IZUMO1, WNK4, GIMAP2, TLE6, CDH2, NIBAN1, FCRLB, RIMS1, NIPAL1, RHOD, VAMP5, FGGY, MCMDC2, IRF6, BEGAIN, LGALS3BP, CFAP69, DLG3, RAP1GAP, EDA2R, PTPRE, GAS2L1, SLC2A3, IL2RG, CEL, DNAAF11, ALDH4A1, RAB6B, ADAMTS8, EBF4, SHANK2, FOCAD, ARMCX2, ITGA2, TAS1R3, MATN2, TEAD1, CD1C, LHFPL1, FLT4, C6orf132, NT5E, CCDC85A, LIPC, ANKRD63, ARHGEF28, PMAIP1, AFAP1L1, ITGA11, FNDC10, EPHX4, KIF7, HORMAD2, FBLN7, KLRC3, RORA, SLC25A13, SYNC, SHISA7, CDC42BPB, ITM2C, PRRT4, DGKG, PTPRK, COL27A1, FAAH, NOTUM, NEURL3, CDH22, LST1, HPN, CLIC3, MRGPRX4, HNRNPLL, COL1A2, FUT4, CYP1A1, GALNT6, SPATA6, CLEC11A, KCTD19, RPL22, GEM, RNASET2, SPRY2, COL9A3, KLHL32, KLHL34, SELPLG, MFAP2, ABLIM3, LEMD1, TNFSF14, PDE1B, TOR4A, SEC14L1, CHGA, LDLRAD3, ZSWIM5, SEPTIN5, S1PR2, TLX2, FIBCD1, PTK2, CRPPA, P2RY2, CYP2J2, THNSL1, SAMD3, CIART, NGB, BCL2L10, UTRN, FGF5, CMBL, CDHR1, TM9SF3, NIM1K, IGF1, DDO, PCDHGA1, CYP2W1, DVL1, CEMIP, IGDCC3, CHRD, POGLUT3, MCOLN3, METTL24, GAD2, WIF1, DMTN, LZTS1, TBC1D8B, GM2A, FERMT2, MT1F, DIO3, DCLRE1A, ADGRD2, TNFSF15, CH25H, FBP1, NCKAP1, PTGR1, KANK2, GSX2, STX1B, SERPINE2, CALCA, STMN3, DIPK1B, CDK20, EMID1, CD300A, RAG2, GAREM2, NCS1, PC, PPP1R1B, DAND5, ARMC5, CBR1, SCN9A, GSC, ACOT4, SAMD11, PDZD4, SPNS3, ERICH5, SEZ6L, RAB11FIP4, RAB31, GIMAP8, GJA3, HMX2, HELZ2, CPNE7, SLFN12, HOXA5, PHLPP1, FOXI3, ADRA2A, CHSY3, THSD1, IL20RA, KCTD8, POMC, ETNK2, RCN3, MB21D2, KCNH4, NPR1, SYT5, EFNB3, RXFP4, CASS4, PTK7, USP40, TMEM240, PDGFRA, ZNF233, FAM110A, DISC1, CASP4, CHST6, CHST1, SERPINF1, CNTN1, SIPA1L2, MYO5B, ZNF257, FBXW12, CDK11B, LRP1B, CYB561, CPXM1, ZNF32, TEX19, CRACDL, CACNA1G, IL22RA1, PERP, FSTL1, FOXP2, IRAK3, BCAM, SCT, NUAK1, CAMK1, SMIM10, FRZB, DACT1, FCRL3, USP22, SOAT2, JPH2, ESAM, PNOC, RGS7, H3C13, MERTK, CRIP2, KL, ACVR1C, STUM, EFHC2, DRD1, MPP7, TMEM74B, TTC24, KCNMA1, NKAIN2, OLFML2B, NPTXR, PTGER3, CYS1, SKAP1, DTX3, CA8, DZIP1, MITF, ALKAL2, EPHA10, VAMP2, STAC2, PIWIL4, PLPP7, GPR62, ZBTB16, LHX9, TENM4, SPINK2, TMEM192, WASF2, KCNJ8, TBX21, NCF1, FLNA, SPATA6L, IGSF3, ZNF311, REEP1, ACTL8, VPS4B, MIX23, JAM3, NLRP14, ZC3H12C, IL17C, TTC39A, CDC42EP4, KCNC1, TMEFF2, PNMA8A, ZNF197, GPR150, H4C6, NACC2, TEAD4, DLL1, TMBIM1, STAT4, ADAMTSL2, TFAP2A, PLEKHD1, BOC, MID2, TMEM178B, DCHS1, DIRAS1, RGS18, HCRTR1, MET, PROKR1, C9, SELENOV, NT5C1A, ZNF300, ARNT2, ALYREF, PCDHGA9, AK5, SPATC1L, PRR18, LAIR1, NECAB2, CNTFR, ASPNAT, ZNF433, RRAD, PSD4, ANTXR1, IGDCC4, SH3BP2, PLK2, KCNH6, FAIM2, SALL2, RUNX3, GPR15LG, HS3ST3B1, DENND3, SMTNL2, SSH3, SLC7A3, SNPH, ZAP70, GPR183, RGS11, NHERF2, RNF220, TMEM244, GATA2, FBXL16, JAK3, SLC35D3, BTC, COX19, WNK2, HAPLN4, NUBP1, EFNA2, SLC10A4, TUB, MDK, AKR7A3, DGKZ, ADAMTS14, PHETA2, C1QTNF4, NEDD4L, HOXB5, AIFM3, GALNT18, PEAK3, SH3PXD2A, ZNF205, NLRP11, GRTP1, BACE1, VAV1, SEMA3G, APCDD1, CCDC120, OVOL1, AIF1L, NUDT10, ST6GALNAC6, PRKG2, GPRC5A, KLF8, LILRA4, KCNK12, MAMSTR, BAIAP3, SCX, SPOCD1, VPS72, GRAP2, MEGF6, FUT7, SLC1A3, OCLN, BEST3, C9orf50, SERPINB6, TMCC3, NOVA2, MEIS3, DNAJB6, FAT4, GP5, GAPT, MMP28, VCAN, ZPBP2, HOXC8, HAP1, TOP1MT, NKX3-1, NINJ2, FAXC, SLC6A4, PTPN21, ELMOD1, GAB2, MOB3A, SCN3A, KCNK13, PKD1, SLCO4C1, RGS9, ANKRD18B, TSPAN12, SMPDL3A, RTN1, TCEAL3, SPRY3, ZNF365, CELSR1, PNPLA1, METTL27, BCOR, HAAO, EFCAB12, CHRNB1, GPC2, SLA2, TRIM61, PDP2, ANK1, SPATA18, FMN1, TTC28, LRP6, UNC5A, ADARB2, TSC22D3, BAIAP2L1, SEMA5B, UNC5B, BLVRA, MAGI1, ZNF462, OGDHL, CCDC63, PLEKHA4, FECH, FOXO3, NTS, S1PR5, MTA2, RUNDC3B, CNMD, EPHB3, HBS1L, ARHGEF39, SPP1, RAP1GAP2, SMIM18, SLC45A1, RBMS1, CSGALNACT1, SLC22A16, SHC4, LCN10, ZNF850, PLPP4, CDO1, CILP2, HDAC1, VPREB1, GRB14, C2orf72, SOWAHA, RIN1, CHN1, VWA1, DEAF1, MDFI, SV2A
